Paper: PMC13584600
Gene lists read by software from the paper's tables and supplementary files (Rummagene). Names were converted to human gene symbols, whatever the organism studied; row order is not kept.

Column: v1.xml-Table_2-Potential_targets
Genes (9): HDAC2 RNF6 AKT1 NDP MAPK1 ANXA1 FBXW7 DUSP1 OGT
